Paper: PMC8228983
Source: Rummagene, which extracts columns of genes from supplementary tables. Genes are given as human symbols even where the study used another organism, and not in the table's order.

Column: nutrients-13-01982.nxml--Gene
Genes (5): SCD, CYP8B1, NR1H4, SREBF2, CYP7A1
